Gene lists read by software from the paper's tables and supplementary files (Rummagene). Names were converted to human gene symbols, whatever the organism studied; row order is not kept.

Genes (7): BAG1, BCL2A1, BPI, NOD2, TLR9, TNFRSF17, TP73
Column: 1477-5751-4-8.nxml--Unnamed_0
Caption: from the CD cohort with the corresponding allele frequency of the control group by χ**2**  P values for microsatellite markers located intragenically or in the immediate vicinity of represented genes after the initial step and individual genotypinggene (as represented by the respective marker)FLIPBCL2A1BAG1BPIerbB3TP73TLR9TNFRSF17CARD15

Paper: PMC1315346
